Gene lists read by software from the paper's tables and supplementary files (Rummagene). Names were converted to human gene symbols, whatever the organism studied; row order is not kept.

Genes (124): RBFOX3, MACROD2, MFAP5, MYBPC1, IZUMO4, PDE4D, KCNJ1, HNF1B, SLC12A3, DPPA4, KRTAP6-2, LRP6, HMX2, DNER, SYTL4, LRP5, DSG2, DEF8, CADPS, HMCN1, HLA-DRB1, MMP9, KCNQ2, ITGAX, CTTNBP2, PRUNE2, GNG8, CBLN2, MLPH, NEIL1, GABRA2, C4BPA, DENND3, ANKRD18B, MAPK10, NUGGC, CYP27A1, CAMK4, COL1A1, PIEZO2, PKP4, RAG2, KCNK1, MYO1G, ALDH1L1, PADI2, FN1, CFAP20DC, LYPD6B, PXDNL, ITPKB, OR2G6, MARCO, HOOK1, CRHBP, GLP1R, TSPAN33, DHRS2, NOL4L, PROM1, CNTNAP4, CYP2C9, CCL2, ATP8A2, CFAP221, ITGAM, ZNF318, CCND2, CILP, SULF1, GDPD5, TNNT1, PTPRG, CCL18, MUC19, BEST3, NEK6, SCN3A, IL23R, ELAVL4, MXRA5, HLA-DRB5, MT1G, FCRL4, EML6, CYP2C19, PEG10, TFAP2B, CHI3L1, PYDC2, HOPX, NEB, ARHGAP32, VEPH1, DPEP1, ITM2C, ADARB1, PLEKHF2, CDHR1, CAMKV, OR2T34, MMP2, MYC, UCHL1, ABCA4, CDH2, RGS6, COL11A1, CPNE4, CCR2, B3GAT1, MAGEA4, PTGIR, KRTAP17-1, PTPRS, CHIT1, INSR, IRAG2, SLC44A1, CLIP2, MUC16, VPREB3, SERPINA9, SHANK2
Column: BLOODA_ADV-2024-013699-mmc1.xlsx-Supplementary_Data_2-Supplementary_Data_2_DEG_list

Genes (11): ARG1, CD80, CXCL10, CCL2, MYC, TGFB1, BCL2, MRC1, CD86, CXCL9, CD163
Column: BLOODA_ADV-2024-013699-mmc2.pdf-3-Target_gene

Paper: PMC11605354
